Paper: PMC12689916
Gene lists read by software from the paper's tables and supplementary files (Rummagene). Names were converted to human gene symbols, whatever the organism studied; row order is not kept.

Column: Table8.csv--A549_aging_cells
Genes (637): A1CF, PCSK5, LGALS2, PCBP3, PLEKHA4, RIMS4, UNC5D, HS6ST2, HLA-DMA, UGT1A3, LHFPL6, SNAP91, RINL, GUCY1A2, FGFR4, KLHL4, EVA1A, COXFA4L3, ONECUT2, PDE1C, ACY3, ARHGAP24, CTPS1, SLFN11, TMEM158, KIAA1755, ASGR1, RGCC, PCDH17, PLS1, ARHGEF5, TM4SF5, SPON2, CSRP1, LOC105373989, DNM3, NCMAP, HLF, SLAMF7, ZNF418, WSCD1, NIPAL4, SESN3, FMO5, ITIH5, MTUS1, ZNF239, TMEM179, RAB39A, SAMD5, ZNF850, FXYD2, NKD1, BIN2, SBSN, SH3PXD2A, PCYOX1L, CLIC3, GGT5, SUSD5, SYTL5, IGFN1, GDF7, LHFPL4, ETV4, EXOC6, BTNL9, CHST1, CCDC68, SLC22A4, STC1, SGSM1, IGFL2, ATP6V0A4, MICB, MYRF, NPY1R, CORO2B, KCNV1, GAS7, PHF21B, C9orf72, INSYN2B, GYS2, LHX9, LHX8, TM4SF20, C2CD4A, HILPDA, PLEKHH2, TMEM154, PRKCB, GALNT17, SIDT1, MATN2, BCL2A1, EPHA4, DHRS2, CXXC4, DACT2, RNF128, RAET1G, NHERF2, FMN1, INSL4, GNAO1, TMEM265, RND1, AOX1, ZNF853, CEACAM7, C11orf86, LGI2, NPTX1, UGT1A9, NETO1, EPHA6, MCF2L, BMPER, SLC16A6, CFI, PDLIM5, FILIP1, ZNF658, AGR2, SYTL1, B3GNT3, EPHA7, KCNJ16, PHYHIPL, IGSF10, ATP8A1, CNTNAP3C, TM4SF4, RAB37, DACT1, KCNT2, TMTC2, ZNF391, HMSD, PLD5, ATRNL1, TMEM151A, MMP11, POU3F3, KRT3, SFRP5, PCMTD2, AVIL, ALDH1L1, PCDHA10, CA11, ZNF583, PDK4, TRAF1, SH2D5, BRINP1, ARHGAP23, IGFL1, FXYD6, TEX15, ZNF467, UPK1B, EFCAB12, OLFM1, PLA2G4C, NAV1, EIF1AY, ARHGAP8, FGD4, IGFL3, ITGB7, RHOBTB1, CABCOCO1, TENT5B, PDGFRL, GABBR2, BCAS1, EDARADD, RUNX3, SLC2A4, SLC23A1, KCNIP3, MORC4, ELMO1, PEG10, RASSF6, SH3RF3, COL21A1, SLC17A7, AKR1B15, TOX3, CHST11, UGT1A6, ALX1, TRPA1, GAL, LOC105371932, TENT5A, SYBU, ZNF516, FST, A4GNT, FAM228B, AVPR1A, AQP7, SOX21, SACK1A, NFKB2, ZNF862, KRT4, LRRC4B, UNC5CL, IQGAP2, PLCXD3, BCL11B, CDK14, SH2B2, PRRT1B, RNF212, VGF, ADGRG5, C1GALT1, KLF9, HNF4G, SLC6A17, FOXF2, DNER, YBX2, PCDHA4, EMB, STK31, HENMT1, REPS2, BARX1, HIVEP3, GRAMD2B, PLA1A, GDF6, CORO2A, ANXA8L1, CPN1, PDZK1IP1, CYRIA, RASD1, CASP4, SLC43A3, FER1L6, APOD, EPB41L5, SLFN5, UNC13A, PKIB, SLCO1C1, TMEM37, PARM1, ADD3, FGFBP1, PLXNC1, DENND2D, SORCS2, TUFT1, VSX1, BDKRB2, PELI1, CHST2, SLAIN1, ADAMTS9, DOC2B, SLC1A1, GLB1L2, ADAM19, ZNF611, NID2, HSF2, MARCHF4, SCTR, FLRT1, MAST4, FCGBP, CES1, CSDC2, LIN28B, ZNF608, LGALS4, DDX3Y, ANXA13, AKAP6, RERG, CRYM, AK5, LIN7A, RRAD, MGMT, FRMD4B, ANG, HMGCLL1, KIF12, CDH19, SHC2, NDST1, TTLL6, TOX, FSBP, PCDH7, SDK2, FGG, HAPLN3, GPCPD1, SLC17A1, MOB3B, GRIK2, ESAM, DNAI3, DCDC1, IGIP, NLGN4Y, CACNB4, SLFN13, GOLT1A, KLF17, NOVA2, CXCL3, CPA4, CADM2, TRIM67, PLEKHB1, PRSS12, CIDEC, CFD, TYW1B, CRTAC1, ZC3H6, ARHGAP18, STEAP2, FGL1, NYNRIN, SLC43A1, VWA7, ITPRIP, SPOCK1, TIPE3, ZFY, BCL2L15, CDCP1, HOXA2, RNASE4, TSPAN1, SECTM1, FAM110C, AGMO, INTS6L, P2RX3, TFPI, AKR1C4, GSTM2, EPS8L3, RAB38, PRR15L, GALNT4, SLC16A9, FAM133A, RICTOR, TMEM47, RNF43, FAT3, TFAP2E, COBL, POF1B, KCNK5, HOXA4, DMKN, CREB5, TPRA1, EMILIN3, CEMIP, ARFGEF3, TSPAN10, CDH6, FHIP1A, PACSIN1, ULBP1, KIAA1549L, PRR15, ST8SIA4, USP44, SDC2, RAPGEF5, TENM2, FSTL1, SLC7A2, SLC6A15, TBX2, ADGRE1, CGB8, PARP10, SPDEF, CHD5, RNF144B, GREM2, CHRDL2, LSMEM1, FOSL1, COL17A1, CFAP251, UPK3B, GLB1L3, VASH2, TMEM178B, FXYD6-FXYD2, ZNF22, UGT8, CCDC150, TTC39B, TCF21, VAV3, CSMD3, SYT6, ADCY1, PLEKHA2, HOXD11, USP53, ITGA10, RNF17, CEACAM6, ASB4, GALNT9, HGD, GCHFR, CHAC1, CLDN2, CDH16, MEGF6, RBP1, SH3BGRL2, ADRA2A, CLTCL1, LMO1, POU2AF3, BDKRB1, LURAP1L, UGT1A10, DSEL, PSG4, SCEL, MT2A, PLCH1, ANKS4B, CHGB, LYPD6, C6orf132, ITGBL1, RAB42, NAALAD2, CTNNA2, ANKRD20A1, HNMT, MT1A, ADM2, HRK, TP53I3, TINAGL1, EFCAB8, LMO7, LRRCC1, SPX, ADAM22, DIO2, EBF1, SLC7A10, PTPRN2, ZNF711, CYP2F1, TNFAIP6, HOXA10, LRRIQ1, LSAMP, C11orf91, CEACAM1, KIRREL2, ADH6, UGT1A5, PCDHB5, PTPRD, P2RY1, IGSF11, MFGE8, SUSD4, P3H2, RPS4Y1, SP4, ERO1B, RHOD, POC1B-GALNT4, GPC2, SLC16A7, CYP26A1, ONECUT1, KCTD12, FFAR4, KIRREL3, TC2N, RTN4RL2, HOOK1, PRODH2, USP9Y, CD160, CLDN14, SPRY1, KCNQ5, SGPP2, OVGP1, A1BG, CYP39A1, ST6GAL2, STEAP1, DCDC2, THRB, TBC1D30, TMEM171, RAP1GAP, STYK1, SPINT1, SUCNR1, ETV1, ABCG1, CITED4, SFRP4, ZBED2, SAMD12, CYP4F11, ZNF25, GPR176, VXN, FBXO24, GPR37, HLA-DMB, PTPRH, CATSPER1, SAMD13, GABRA5, RASSF9, GRAMD1C, PELI2, MROH2A, USH1C, NCCRP1, FYB1, PDE2A, DNAI7, DENND11, RELB, RAB27B, KANK4, PHEX, SDK1, PTBP2, CAVIN3, C4BPB, CCM2L, PLBD1, COL22A1, VPS37D, GRB7, C9orf152, LOC107985303, PTPRE, SCAND3, FRK, KDM5D, GFRA2, ASIC2, INHBB, GUCY1B1, LRATD2, PEAR1, ITGA11, HES7, CALHM5, CNTNAP3, CDH17, RNF150, DOK4, KSR2, CDK18, CA13, EPHB6, TXNDC16, QPRT, MDGA1, NPR1, ACSM3, MAGEA6, CRISPLD1, ZFP92, ITIH2, VWDE, EFHD2, PLAAT5, HOXB2, CCDC148, ADAMTS1, CXXC5, MAGEA3, ANKRD30A, MARCHF1, CCDC85A, TBC1D8B, HS3ST3B1, FSTL4, MPP1, SLC9A9, INS-IGF2, SYTL2, IL34, GABRA3, KCNJ8, CPVL, CKMT1A, CNKSR2, PPP1R1C, NUGGC, UTY, TMEM150B, SLC2A13, ZNF256, ENTPD2, TM7SF2, UGT1A8, CNTNAP3B, MMD, EXPH5, SCIN, MYO1A, SLFNL1, CDH4, TSPAN13

Column: Table8.csv--A549_aging_cells_IPF
Genes (172): FBN1, PPARGC1A, JUP, EDN3, MMP2, ANK3, KCNH1, IL6, COL4A1, MAP3K14, PODXL, ADGRV1, STING1, FLRT3, MUC5AC, CSTA, HDAC9, AGT, CTSB, NOS1, F7, RBFOX3, KIF5A, LAMC2, IGFBP7, CXCL8, MUC5B, CD14, SPHK1, CXCL1, BMP4, FGFR2, ABCB1, TAGLN, CAVIN1, ARX, LAMA4, ELN, DDC, ITGAL, CALB2, KCNJ2, ARRB1, AHSG, CYP3A5, DOCK2, DKK1, HABP2, SEMA7A, XYLT1, SOX2, PLCB1, C3, FHL1, SERPINA6, AXL, TP63, DRD1, ADRB2, IRF6, DMD, UGT1A4, PRKG1, SLC52A3, COL5A1, FN1, SERPINI1, CFH, FGFR3, XDH, PRKCG, HTR2B, IL1R2, SERPINA1, ANGPT1, FSTL1, DEFB1, TNFSF15, SNCA, SYK, CCN1, PRKG2, DUSP19, CRLF1, SHH, MYPN, EFEMP1, IL18R1, SFN, ADSS1, GRIN2B, NTRK3, NTS, F10, AQP3, F5, CPS1, FHIT, DAW1, DPYD, IL32, MLXIPL, FAP, UGT1A1, HBEGF, FOS, CCBE1, HHIP, COL11A1, CKMT1B, ERBB3, BMPR1B, TNFRSF9, TSPAN7, FGB, TRPS1, BAAT, ANO1, SEMA3A, COL4A2, C5, APLN, COL1A2, AXIN2, PTGS2, VCAN, LRRK2, DOCK8, IL11, PROS1, SALL1, AGTR1, KISS1R, DYSF, GJB1, RBP4, PLA2G4A, CP, COL6A1, LOXL2, SLC12A2, ALOX5AP, SERPINE1, NCF2, RAG1, CACNA2D1, COLQ, LBP, CACNA1D, MGAM, APOH, JUN, TGM2, GPR35, SNAI2, UGT1A7, CDH1, NGF, CNTNAP2, FLNC, EGR1, SLC40A1, TRPC6, IGF2, KCNJ11, PDZK1, NR1H4, CARD11, FGA, PDGFRA, NPC1, CDKN1C

Column: Table12.csv--MCC_MNC_Degree
Genes (7): FOS, MMP2, IL6, FN1, SERPINE1, JUN, CXCL8

Column: Table6.pdf-8-Unnamed_0
Genes (7): OSBP2, CYP3A4, CYP2C9, CYP2B6, CYP1A2, CYP2C19, CYP2D6

Column: Table1.csv--Aging
Genes (180): PRKCQ, H2AX, PRKAB1, TERF2, RAE1, RORA, CBX7, SESN2, SIRT7, NCOR2, HIC1, GSTA4, PIGF, MXI1, GCK, EHMT1, MSRA, SESN1, GCLC, BCL10, BMI1, MXD1, ADIPOR2, PRKAG3, GSK3A, C1QA, KCNAB3, IRS2, PRKACG, CDK1, ADCY3, CCN2, CDK7, TRAF3, FBP1, PIDD1, ATG101, ATF6B, ADCY2, CREB3L2, CCL1, ADCY1, RB1CC1, HMGB2, RAD52, EEF1A1, DGAT1, PRKACB, GTF2H2, SUN1, TRAF1, TOPORS, TRADD, SUMO1, PCK1, AGPAT2, SIRT2, NGFR, CAMK4, SLC13A1, TNFSF14, UCP3, PDPK1, SOCS2, CREB5, CHCHD2, SESN3, EPS8, SHC1, CARD10, SIN3A, FOXL2, UCP1, ADH5, SNCG, PLCG1, TRAF2, WNT2, ADCY8, ATP5PO, DBN1, PCMT1, CCL19, PRKCB, AKT1S1, TPP2, RICTOR, GCLM, CSNK1E, NFE2L1, EIF4E2, NFKB2, JUND, TAB1, RGN, NCOR1, FEN1, RIPK1, CAMKK2, TFDP1, CCL13, MAX, IKBKB, POLB, ADIPOR1, CLOCK, BMAL1, HBP1, IRS4, MAPK9, CREB3L3, PRKAB2, PTK2B, CREB3L4, TCF3, ULK1, HELLS, PRKAA1, TRAP1, EEF1E1, GDF11, MT1E, SPRTN, ATG13, BUB3, RFC4, CREB3L1, EIF4E1B, RPS6KB2, POLA1, XRCC6, UBE2I, RPS6KA5, CNR1, CISD2, ALDH9A1, CREB3, POU1F1, PIK3R3, PIK3R2, CXCL6, RIGI, GRIA2, ADCY7, ADCY9, TNFRSF13C, PPP1CA, TOP3B, SERPINB2, NUDT1, BCL2A1, APPL1, PIAS4, MED1, ADCY4, EIF5A2, GHRH, EIF4E, HOXC4, HK3, RELB, HOXB7, PRKAG1, UBB, EDARADD, ATF2, PMCH, TICAM1, FADS1, EIF4EBP1, SSTR3, PML, TNFRSF10C, RHEB, BIRC2, TRIM25, ARID5A, ARHGAP1, RPTOR, FOXO4

Column: Table1.csv--IPF_Aging
Genes (321): CDKN2B, APP, EGF, MT-CO1, PYCR1, MYC, TP63, PPARGC1A, UCP2, MLH1, CDKN1A, RPS6KB1, HDAC3, FOXO3, IL1A, PDGFRA, NFKB1, APOC3, NRAS, BSCL2, CFLAR, BCL2, CCL21, AR, AGTR1, IGF1, PRKAG2, CXCL5, TERF1, CDKN2A, PRKAA2, CD14, CREBBP, TSC1, XRCC5, MMP7, RET, E2F1, POLG, MAP3K14, PIK3CA, STUB1, CYCS, SST, IGF1R, FGF23, CHEK2, SERPINE1, VCP, HDAC1, BRCA2, BDNF, EEF2, NFKBIA, LEP, TLR4, EHMT2, PPM1D, TIMP2, ERCC2, S100B, ELN, DCTN1, VCAM1, HTT, IL1R1, PTPN1, MAPK14, GHRHR, POLD1, ENO1, VEGFC, ERCC6, YWHAZ, PIK3R1, FGF21, ENO2, HSPD1, CETP, ATR, NLRP3, SDHC, KLF4, DDIT3, TXN, ERCC4, TP73, ERBB2, CD40LG, GPX1, PSAT1, TNFSF11, CD9, AKT2, ADCY6, TNFAIP3, GSTP1, RELA, NOG, CXCL1, RACK1, PAPPA, EGR1, IL7R, PCNA, CD55, TFAP2A, IL7, FOXO1, BMP6, TRPV1, ZMPSTE24, HESX1, JUN, PTK2, CREB1, INS, XPA, GSS, MAP3K7, KCNA3, STAT5A, TIRAP, A2M, HSF1, ERCC1, ADIPOQ, SQSTM1, EP300, MMP12, TGFB1, PPARA, VEGFA, NGF, XIAP, TP53BP1, MYD88, SYK, HGF, PRDX1, NBN, RAD51, HSPA1B, PLCG2, CSF2RB, AARS1, CLU, GHR, ERCC5, CCL26, HSP90AA1, PRKCD, CAT, ABL1, AREG, PRKDC, BIRC3, PEX5, CCL4, PTGS2, GSK3B, PON1, IGFBP3, TERT, LEPR, TNF, CXCL8, IGFBP2, FAS, ADH1B, CCL7, HTRA2, IRS1, HSPA1A, BTK, GAPDH, TSC2, APEX1, SIRT1, PRKACA, PDGFB, IL6ST, MVK, SIRT6, SIRT3, PIK3CB, KRAS, FOXM1, APTX, TNFRSF1B, TOP2B, BUB1B, PECAM1, DLL3, TAB2, MMP2, CXCL12, CTNNB1, ZAP70, PSEN1, TMEM67, IL1B, BCL2L1, EMD, MMP14, ALDH2, MMP13, EFEMP1, MAPT, HIF1A, HRAS, NFE2L2, COQ7, TBP, ATM, IKBKG, PTEN, TNFRSF1A, CALR, PIN1, TRAF6, TNFRSF11A, IL6, MAP3K5, JAK2, PARP1, PTPN11, CACNA1A, CTF1, IL2RB, RPA1, PLAU, EPOR, GRN, GDF15, TP53, IL2, GSR, HSPA9, MDM2, AKT3, BRCA1, MTOR, ITGA2, HMGB1, NRG1, EGFR, IGFBP1, IFNB1, AXL, PDGFRB, CCNA2, PRKCA, HSPA8, INSR, ATG5, ESR1, TNFRSF11B, IL15, BAK1, PROP1, ADCY5, STAT3, MMP10, TRPS1, MIF, SP1, TAF1, PTGES, UCHL1, LMNB1, PPARG, FGF7, ATF4, WRN, LRP2, NR3C1, CXCL2, KL, DLAT, FLT1, CCL3, TOP1, APOE, MYLK, STAT5B, CDC42, IL2RG, HDAC2, ERCC3, IGF2, MAPK3, STK11, PLAUR, RB1, AIFM1, LMNA, BMP2, SOD2, TOP2A, SOD1, FGFR1, PIK3CD, FGFR3, BLM, MMP3, FOS, GPX4, MMP1, GRB2, RECQL4, CEBPB, GH1, ERCC8, MAPK8, CCL20, BAX, CEBPA, TNFSF13B, AKT1, TIMP1

Column: Table5.csv--MCC
Genes (5): ESR1, BCL2, CREBBP, EP300, MYC

Column: Table5.csv--MCC_MNC_Degree
Genes (5): NFKB1, AKT1, JUN, STAT3, TP53
